Paper: PMC5217771
Gene lists read by software from the paper's tables and supplementary files (Rummagene). Names were converted to human gene symbols, whatever the organism studied; row order is not kept.

Column: mmc1.docx-1-Gene
Caption: Supplementary material
Genes (7): CDH1, TWIST1, SNAI1, SPOCK1, B2M, VIM, SNAI2
